Paper: PMC8782178
Source: Rummagene, which extracts columns of genes from supplementary tables. Genes are given as human symbols even where the study used another organism, and not in the table's order.

Column: KRNB_A_1976549_SM1773.docx-2-Gene_symbol
Caption: Supplemental Material  Click here for additional data file
Genes (8): GAPDH, GATA6, ISL1, MEF2C, NANOG, POU5F1, TBX20, TBX5
